Paper: PMC13551553
Source: Rummagene, which extracts columns of genes from supplementary tables. Genes are given as human symbols even where the study used another organism, and not in the table's order.

Column: v1.xml-Table_1-Antigen_name
Genes (5): MUC1, WT1, ERBB2, EGFR, TP53
